Source: Rummagene, which extracts columns of genes from supplementary tables. Genes are given as human symbols even where the study used another organism, and not in the table's order.

Genes (31): P2RX3, LARP6, TPM4, CLEC20A, RAB35, NCAN, DPP10, ADSS1, DGAT2L6, ACOT9, PPIA, C6orf58, TNPO3, NCOA4, RAPGEFL1, RALGPS2, OBSCN, OPHN1, CRBN, SPTBN4, MINAR1, STMN1, SLC5A4, PRELID3A, MELK, PLXNA3, KCNK1, ECT2, THEM4, TPRG1, RABL2B
Column: ppat.1006441.s002.xlsx-Sheet1-Symbol
Caption: A and Transportin-SR2 (TNPO3), which are known to be essential host factors [1, 31] (**S1 Table**)  Host factors detected by Genome-wide RNAi screen in this study.Explanation of column headings in the table: No: Number of identified host factor in this screen; Symbol; gene symbol; 21 mer target sequence: shRNA sequences identified in infection-resistant cells free from HIV-1 DNA; GPP Clone ID: Identification data of shRNA provided by Genetic Perturbation Platform (GPP); GO-Biological Process: Identified biological process based upon gene ontology; GO-Cellular component: Identified cellular component based upon gene ontology. Information on gene ontology shown in this table was obtained from the Gene Ontology Annotation Database (http://www.ebi.ac.uk/GOA).(XLSX)  Click here for additional data file

Paper: PMC5500366
